Paper: PMC7046149
Source: Rummagene, which extracts columns of genes from supplementary tables. Genes are given as human symbols even where the study used another organism, and not in the table's order.

Column: fgene-11-00023.nxml--Gene_Name
Caption: morphogenesis terms, as well as in ovarian steroidogenesis, oxytocin, estrogen, and GnRH signaling pathways (**Table 3**)  Ten DMGs associated with immunity or reproductionGNASEGFRCD244CD2CD83CD5CDK6ITPR2CALML5TAPT1
Genes (10): CALML5, CD2, CD244, CD5, CD83, CDK6, EGFR, GNAS, ITPR2, TAPT1
